Paper: PMC4413188
Source: Rummagene, which extracts columns of genes from supplementary tables. Genes are given as human symbols even where the study used another organism, and not in the table's order.

Column: marinedrugs-13-01798.pdf-1-Unnamed_2
Genes (8): RPLP2 CFL1 RAN GLO1 CFL2 SOD1 ANXA5 LGALS1
